Paper: PMC13572512
Gene lists read by software from the paper's tables and supplementary files (Rummagene). Names were converted to human gene symbols, whatever the organism studied; row order is not kept.

Column: 41392_2026_2963_MOESM1_ESM.docx-0-IBD
Genes (543): ABI3 ABLIM2 ADAM22 ADAM28 ADAMTS17 ADARB1 ADCY4 ADGRD1 ADGRE2 ADTRP AGAP5 AHDC1 AIF1 AK1 AK9 AKNA ALDH4A1 ALG10B ANKHD1-EIF4EBP3 ANKRD36B ANKS1B ANKS6 ANO5 ANXA3 ANXA8L1 APH1B APOA4 APOA5 APOF APPL2 AQP9 ARFGEF3 ARHGAP8 ARSK ASPDH ATP2A3 AZIN2 BCL9L BCORL1 BEX5 BID BIRC5 BNIP5 BRMS1L BTC BTLA C12orf60 C19orf12 C1QBP CA2 CABLES1 CABLES2 CABP4 CALCRL CALHM6 CARMIL2 CAVIN3 CBLC CCDC13 CCDC183 CCDC32 CCL4 CCNF CCR7 CD180 CD1C CD274 CD2AP CD3D CD7 CD74 CD79B CD81 CD8A CDC42BPA CDC42SE1 CDCA7 CDH13 CDH6 CDIP1 CDKL1 CDKL5 CEACAM19 CELF4 CENPL CENPP CEP15 CEP97 CES1 CFAP251 CHML CHRNA10 CHST2 CHST5 CIITA CLCF1 CLDN2 CLEC1A CMTM5 CNR2 CPT1C CREB3L1 CRIP2 CRYBG2 CSNK2A3 CTDSPL CTLA4 CTSC CTSW CTTNBP2NL CXCL1 CXCL8 CXCR6 CXXC5 CYB561A3 CYB5D1 CYP2B6 DAAM2 DAPP1 DBNDD2 DCBLD2 DEFB1 DIP2C DNAL1 DND1 DNM3 DOC2B DPH2 DRC2 DSEL DTNB E2F2 EEF1E1 EFHB EFHD2 EHF EIF2AK4 EIPR1 EMC3 ENPP4 ENPP7 EPCIP EPS8 ERMN ERN1 F8 FAHD2B FAM110B FAM153A FAM229B FAM234B FAM241B FAM3D FAM86B1 FANCD2 FBN2 FBXL16 FCER1G FCGBP FCGR2B FCRL1 FCRL5 FCRL6 FGF11 FGF19 FGFBP3 FGFRL1 FIS1 FOXA1 FRK FSTL1 FZD3 GABRE GBP1 GBP2 GBP5 GGA2 GGN GGT5 GIMAP5 GLB1L2 GLS2 GNAI1 GNG10 GOLGA7B GOLGA8R GPA33 GPER1 GPR20 GPR82 GPRIN2 GPX1 GRB7 GRIN3A GSN GSPT2 GSTM3 GSTO2 GUCY1B1 GYG2 H2AC11 H2AC8 H2BC12L H2BC5 H4C11 H4C5 HBA1 HBA2 HCK HDAC11 HEMK2 HK3 HLA-DOA HLA-E HMOX1 HNF1A HOMER2 HOXB13 HOXD1 HRH4 IAPP ICOSLG IFIH1 IFIT1 IFIT2 IFNG IFNLR1 IFT38 IFT57 IGF2BP1 IL18R1 IL1RN IL21R IL27 IL6 INF2 IQCK IRAK2 IZUMO4 JAK1 KATNAL2 KCNC4 KCNH6 KCNMB1 KHDRBS2 KIAA0040 KICS2 KIF11 KLF8 KLHDC8B KLRG1 LAMA1 LAMB3 LAPTM4B LDAF1 LDLRAP1 LIF LIPE LMNTD1 LONRF3 LRATD2 LRRC19 LRRC31 LRRC7 LRRK2 LRRN1 LYG2 MAGED2 MAGEF1 MAK MCC METTL1 METTL27 MFAP3 MFGE8 MIOX MIPOL1 MISFA MLC1 MMP1 MRAS MSC MSX1 MTBP MUC13 MYBL1 MYBPC3 MYCT1 NAA30 NAP1L1 NAT14 NAV2 NBEA NBPF3 NCOA4 NCR1 NCR3 NEB NKG7 NLRX1 NOL6 NOPCHAP1 NOSIP NOTCH3 NQO1 NRP2 NRXN2 NT5C3B NUDT8 OAS1 OASL OLFML2B OPHN1 OSBPL3 OTUB2 P2RX1 P2RY10 PACRGL PACS1 PACSIN2 PARM1 PARPBP PCBP3 PCDH7 PCYT2 PDCD2L PDE4C PDE6B PDE7B PHLPP1 PIK3R1 PIK3R6 PILRA PKD2L1 PKDCC PKLR PLA2G15 PLAAT2 PLEKHA2 PLEKHB1 PLEKHF1 PLEKHF2 PLGLB1 PLK1 POLB POMGNT2 POU5F1 POU5F2 POU6F1 PPIAL4G PPP1R3G PRF1 PRMT8 PROSER2 PRR5L PRRT1 PRXL2A PSEN2 PTGDR PTPRD PXMP2 PYROXD2 RAB37 RAB39B RARG RBM34 RCAN1 RECK RETNLB RFESD RFX2 RGN RGPD5 RGS19 RHEBL1 RHPN1 RIC3 RIN1 RNF122 RNF213 RNFT2 ROBO4 RRAGD RTKN2 S100A13 S100P S1PR3 S1PR4 SAMD9 SCN3B SCX SDCBP2 SDR16C5 SEC31B SEL1L3 SEMA5A SERF1A SEZ6 SFN SFTPD SH2D1A SH3RF3 SKA3 SLC12A4 SLC13A1 SLC13A2 SLC17A9 SLC19A3 SLC26A1 SLC28A3 SLC29A4 SLC2A5 SLC30A10 SLC34A2 SLC38A11 SLC43A1 SLC5A10 SLC5A12 SLC67A2 SLC6A16 SLC7A5 SLC9A7 SLCO4C1 SLFN12L SMAGP SMKR1 SORBS2 SOWAHD SPAG1 SPI1 SPIB SPICE1 SPIN3 SPINK2 SPINK4 SPNS2 SPOCK2 SPTBN1 SSC5D ST6GALNAC4 STK17A STK26 STK33 STON2 SULT1C4 SUV39H2 SYNE1 SYNE2 SYTL1 TAFA1 TAGLN TBC1D31 TBC1D4 TBX10 TBX19 TBXAS1 TDP1 TENM1 TESC TFAP2E TGIF1 TGIF2 THEMIS2 THNSL2 TIGD3 TIMELESS TIMM21 TLK1 TLR5 TMEM108 TMEM109 TMEM117 TMEM121B TMEM273 TMSB4Y TNFRSF17 TNFRSF8 TPPP TPSG1 TRAF5 TREML2 TRIB2 TRIM31 TRIM47 TRIM54 TSEN54 TSHZ3 TSKU TSPYL5 TTC33 TTC39A TTC4 TYW1B UBXN10 UBXN6 UNC119 UNC13C UNC93A UST UTRN VENTX VWF WDR36 XRCC3 ZBTB10 ZBTB39 ZBTB44 ZBTB6 ZC2HC1A ZDBF2 ZFP82 ZKSCAN4 ZMYM3 ZNF133 ZNF184 ZNF202 ZNF232 ZNF273 ZNF354C ZNF385D ZNF43 ZNF439 ZNF483 ZNF486 ZNF510 ZNF540 ZNF548 ZNF596 ZNF597 ZNF606 ZNF615 ZNF619 ZNF677 ZNF678 ZNF691 ZNF774 ZNF829 ZNF875 ZNHIT6 ZNRF3 ZSCAN12 ZSCAN18 ZXDB

Column: 41392_2026_2963_MOESM1_ESM.docx-0-IBD_1
Genes (554): ABCA2 ABCA5 ABCC5 ABCG8 ABTB3 ACKR3 ACOT2 ADAT3 ADGRD2 ADGRF5 ADGRG6 ADHFE1 ADM2 ADRA2A AGFG2 AGPAT4 AIM2 AJM1 AKAP19 AKAP3 AKT3 ALG10 ALOX12 ALS2CL AMY2B ANKRD28 ANO7 ANXA2R AOC1 APBB1 APOBEC1 ARHGAP22 ARHGDIG ARHGEF26 ARL10 ARMCX1 ARMCX4 ARMH4 ASAP2 ASF1B ATG2A ATG9B ATP8B1 AVP AXIN2 AZGP1 B3GALNT1 B3GALT2 BACE1 BAIAP3 BBS4 BCAT1 BCKDHB BCL2A1 BCL2L2 BCR BEX3 BIN1 BOK BRME1 BTG3 BTN3A1 C12orf57 C1orf54 C8orf34 CA10 CA4 CACNA1C CACNB4 CADPS2 CAMK1 CAMK4 CAPN12 CAPN5 CARD11 CASKIN2 CATIP CAV2 CBR3 CBX2 CCDC138 CCDC146 CCDC180 CCDC86 CCL15 CCL2 CCL20 CCL5 CCN1 CCNE1 CCT6B CD5 CD8B CDC7 CDCA4 CDKN2A CEACAM5 CEL CENPK CENPN CENPO CFAP95 CHTF18 CIART CIC CIDEC CISH CKMT1A CKMT1B CKS1B CMTM8 CNGA1 CNNM2 CNOT6 COCH COTL1 CPLANE1 CPNE5 CRACR2A CST7 CX3CR1 CXCL16 DAB2 DACT1 DCAF4 DCLRE1C DENND2D DHCR24 DHCR7 DMD DMGDH DNAH14 DNHD1 DRD4 DSG2 DTNA DUSP14 DUSP5 DYNC2LI1 EFNA3 EGF EGR2 EGR3 EID3 EIF3CL ELANE ELAPOR1 EML6 ENDOG ENOX2 ENTPD8 EPB41L4A EPDR1 ESAM ESPL1 ETS1 ETV5 F5 FADS3 FADS6 FAM167A FAM177A1 FAM219B FAM53C FAN1 FANCI FBXO2 FERMT3 FGD5 FGFR4 FHIP1A FIBCD1 FIRRM FITM2 FMNL3 FRS3 FUT6 FUT8 G0S2 GARIN1A GATA2 GATA4 GCSAM GEM GFI1B GFOD1 GGT1 GNAZ GNE GNLY GOLGA6L4 GOLGA8Q GOLM1 GP9 GPR135 GPR137B GPR171 GPR27 GPT2 GPX7 GRAPL GRB10 GRK5 GRK6 GSAP GTSE1 GUCY2D GZMK H2BC3 H4C4 HAGHL HAMP HAUS5 HCAR2 HECW2 HERC6 HHAT HIC1 HLA-DRB5 HMMR HOXA3 HOXA7 HOXB7 HR HS3ST3B1 HSPA2 IBA57 IFFO2 IFI27 IFT70A IFT80 IGF2BP3 IGFBP2 IGFBP3 IGFBP4 IKZF3 IL12RB1 IL1B IL2 IL23A INAFM2 INPP4B INPP5B IRAK1BP1 ITGA2 ITGB3BP ITGB5 JAKMIP1 JAM2 JHY KBTBD4 KCNA3 KCNH3 KCNK13 KCNK5 KCNMA1 KCNMB3 KDM4B KIF21B KIF3C KITLG KLC2 KLRC2 KNSTRN KPNA5 KRABD3 KRR1 L3HYPDH L3MBTL4 LBH LEFTY1 LGALS12 LILRB1 LILRB2 LIMD1 LKAAEAR1 LMLN LMOD3 LRP4 LRRC20 LRRC25 LRRC8C LRWD1 LTBP1 LY6E LYPD3 MAD2L1 MANEAL MAPK8IP1 MAPKAPK3 MASTL MAX MCF2L2 MELTF MESP1 MEX3B MEX3D MIER3 MKS1 MLH3 MMP14 MMRN1 MS4A14 MSLN MT-ND4L MTFR2 MTMR1 MUC1 MUC20 MUTYH MXD3 MYH11 MYL11 MYLK MYO15A MYO1G MYO5C MYOF MYZAP NAALADL2 NCALD NCKAP5 NDC80 NEFH NEK10 NEXN NFATC1 NFE2 NIBAN3 NID2 NRIP3 NT5C3A NT5M NUDT13 NUDT6 NUP155 NWD1 OAF OBSL1 OVGP1 OXNAD1 PALB2 PANK1 PARS2 PARVB PCDH9 PCSK1N PDE3B PDE4B PDIA2 PDZK1IP1 PECAM1 PFAS PHGDH PIGB PIP5K1B PLCH2 PLEKHG3 PLEKHM3 PLEKHN1 PLPP5 PLS1 PLXDC1 PLXNA2 PPP1R36 PPP1R3F PRKAB1 PRKACB PRKCH PRKCQ PRMT9 PRR22 PRRG1 PRSS16 PRUNE1 PRUNE2 PSTK PSTPIP2 PTCH1 PTGDR2 PTPN6 PTS PTTG1 RANBP17 RAP1GAP RBBP9 RBL2 RBM45 RECQL RELT RFLNA RGCC RGS16 RIMKLB RIPOR3 RNASE1 RNASET2 RND2 RNF11 RNF212B RNF32 RNGTT ROBO3 RP1L1 RPA1 RPGRIP1 RPL10L RPS4Y1 RYR2 SAA1 SAMD3 SCAMP5 SCD SCLY SDR42E1 SEC14L2 SEMA6D SEPTIN3 SH2D1B SH3PXD2A SHISA4 SHISA8 SHISAL2A SHROOM4 SIAE SIGLEC1 SLA2 SLC16A1 SLC16A13 SLC16A9 SLC25A4 SLC26A3 SLC39A8 SLC44A3 SLC44A5 SLC47A2 SLC4A1 SLC6A7 SLC9A2 SLFN14 SMAGP SMIM1 SMIM3 SNORC SNX29 SOBP SPATA32 SPTB SSPN ST6GALNAC6 STARD9 STBD1 STYK1 SUGCT SWAP70 SYDE2 SYNE4 SYNGAP1 SYT12 SYVN1 TACC3 TASP1 TBC1D13 TBC1D8 TBX6 TCEA3 TCF3 TCF7L2 TCFL5 TCL1B TDP2 TGFB1 TLR10 TM6SF2 TM9SF1 TMEM131L TMEM156 TMEM204 TMEM213 TMEM225B TMEM238L TMEM25 TMEM266 TMEM54 TMEM82 TMEM8B TMEM91 TMOD1 TMT1B TMTC1 TNFRSF18 TNFSF15 TNNI2 TNS1 TOP3B TOX2 TPST1 TRABD2A TRAF1 TRAPPC5 TRIB3 TRIM29 TRIM36 TRIO TTC12 TTC22 TTC36 TTN TUBAL3 UBASH3B UBE2C UGT2B7 UPB1 UPK3A USP53 VILL VPS37B WARS1 WDR31 ZBED3 ZDHHC11B ZG16 ZNF138 ZNF154 ZNF181 ZNF250 ZNF30 ZNF320 ZNF337 ZNF34 ZNF343 ZNF41 ZNF433 ZNF438 ZNF443 ZNF492 ZNF517 ZNF556 ZNF563 ZNF566 ZNF571 ZNF574 ZNF583 ZNF589 ZNF599 ZNF682 ZNF7 ZNF703 ZNF704 ZNF813 ZNF862 ZNF891 ZNF92 ZSCAN21

Column: 41392_2026_2963_MOESM1_ESM.docx-0-IBD_2
Genes (547): AADAT ABCB9 ABCD2 ABHD1 ACAD11 ACOT7 ACSBG1 ADAMDEC1 ADGRF1 ADM AEBP1 AEN AFAP1L2 AGBL2 AGPAT5 AGR3 AHCYL2 ALCAM ALKBH4 AMACR AMN1 ANGEL2 ANKRD22 ANKRD65 AP3M2 APEX1 APOBEC3F APOBEC3G APOLD1 AQP11 ARG2 ARHGAP29 ARHGAP42 ARHGAP6 ARHGEF9 ARL14 ARL4D ARMCX2 ASB2 ATAD2 ATOSB ATP1A2 ATP2B4 ATP2C2 ATP8B2 AXDND1 B3GNT7 BACH2 BAG2 BASP1 BCL11B BCL2 BCO1 BEX2 BICDL1 BICDL2 BNC2 BOLA2B BPI BSPRY BTK BTN2A2 C12orf76 C17orf78 C1QC C1QTNF3 C2orf15 C3AR1 C3orf70 C5orf63 C8G CACNA1A CAGE1 CAMP CAPRIN2 CASP7 CBLB CCDC102B CCDC15 CCDC171 CCDC191 CCDC40 CCDC68 CCL4L2 CD101 CD109 CD160 CD247 CD300A CD320 CD3G CD59 CD6 CD84 CD9 CD96 CDC50B CDCA8 CDK5R1 CEACAM18 CENPM CENPU CEP126 CEP128 CEP78 CERKL CETP CFAP36 CFAP57 CHAC1 CHI3L2 CHP2 CHST6 CIP2A CLEC1B CLEC2D CLEC5A CLIC3 CLIC5 CLSTN3 CNIH3 CNTN4 COBLL1 COL9A2 CPA2 CPNE2 CRTAM CSTPP1 CTNNAL1 CTPS1 CTU1 CXCL10 CXCR5 CYB5R1 CYP3A4 CYP51A1 DCAF1 DCLRE1A DCUN1D3 DDR2 DDX25 DDX31 DEFA3 DENND5B DEPDC1B DERL3 DFFB DGCR2 DIS3 DLG4 DLL4 DMC1 DNAJB5 DNASE1L3 DPYSL5 DRAP1 DSC2 DUSP19 ECT2L EFNA1 ELMO2 EMP2 ENPP2 ENPP3 ENTPD2 EPHA2 ESCO2 FABP5 FAM151B FAM161B FAM177B FAM193A FAM89A FANCC FBLN5 FBXO24 FBXO5 FBXW8 FCMR FCRLA FERMT1 FFAR4 FGF7 FILIP1L FKBP7 FMO5 FOSL1 FRMD3 GAS2L1 GAS6 GATA3 GCNA GCSAML GEMIN5 GEN1 GFPT2 GIPC1 GLA GNAO1 GNB5 GNG4 GOLGA6L10 GOLGA6L9 GP1BA GPR183 GRPEL2 GSKIP GZMB H1-2 H2AC15 HACD1 HAUS8 HBB HENMT1 HES6 HHLA2 HID1 HLA-DRA HLA-DRB1 HMGA1 HORMAD1 HOXA10 HOXB4 HPCAL4 HPDL HSD11B2 HSD17B2 HSD17B3 HSD3B2 HSPA4L HTR4 HTR7 HYAL3 ICAM2 ID4 IFI44 IFI6 IFIT2 IFITM1 IGLL5 IL10 IL2RB IL40 IL4R INKA2 INPP5A IQCC IRS1 ITK ITM2C JAG2 JMY JPH4 KATNAL1 KCNJ13 KCNS3 KIAA1217 KIFC3 KLLN KLRD1 KNDC1 KREMEN1 KRT12 LAG3 LAMP3 LARGE1 LAT LDLRAD4 LDOC1 LGALS9C LIG1 LILRA1 LILRB4 LIMS2 LIPC LLGL1 LRIG1 LRP11 LRRC36 LSMEM1 LST1 LTA LURAP1L LYN LYPD2 MACIR MAEL MAP9 MAS1 MCOLN3 METAP1D METTL13 MFAP3L MFSD2B MIA2 MISO1 MKI67 MMP28 MMP3 MNX1 MOB3C MORN3 MORN4 MPP1 MSH5 MSH6 MSRB3 MT-ND3 MYBBP1A MYBL2 MZB1 NANOG NAT8 NAV1 NCAPG2 NDRG2 NEURL3 NFIX NHERF2 NLRP2 NME1 NMNAT3 NOS2 NQO1 NRG1 NSUN7 NUDT17 NUPR1 OAS2 OAZ2 ORAI2 OXTR P3H2 PABIR3 PAK3 PEX12 PGAP4 PGCKA1 PHETA2 PHEX PHLPP2 PHOSPHO2 PHYHD1 PIP4K2B PITX1 PKIG PLA2G10 PLA2G12A PLD4 PLXNB1 PMEPA1 POMGNT1 PON3 POPDC2 POU2AF2 PPARG PPBP PPP1R26 PRCD PRRG2 PRSS2 PRX PTGDS PTGER4 PTGS2 PTPN22 PYCR1 PYGB RAB40AL RABL2B RAD1 RAI14 RALYL RASA4B RASGEF1A RASGRF2 RBFOX3 RBM28 RBP1 RBPMS RCAN3 REP15 RET RFXAP RGMA RGS12 RGS6 RHBDL2 RHOD RHOH RIDA RIGI RLN2 RNASE3 RNF207 ROM1 RPS6KA2 RPUSD2 RRAS RTBDN RTL5 SAMD5 SAMSN1 SCD5 SEMA3G SEMA4A SEMA4C SERPINE1 SERPINE2 SETD1B SEZ6L SFXN2 SGPP1 SH3BP5 SHCBP1 SKAP1 SLAMF6 SLC16A12 SLC17A4 SLC1A7 SLC25A10 SLC26A2 SLC39A13 SLC41A1 SLC5A9 SLC60A1 SLC6A9 SLFN13 SLFN5 SMN2 SNED1 SNTA1 SNX22 SOAT2 SOX6 SPART SPATA6 SPEF2 SPON1 SPRY1 SPX STAT4 STOML1 STRADA STXBP6 TANC2 TBC1D10A TCEAL9 TCF7L1 TEX12 THBS1 TIGD7 TIGIT TIMP1 TLDC2 TLN1 TMCC3 TMED6 TMEM130 TMEM200A TMEM238L TMEM252 TMEM54 TMEM63B TMEM98 TNFRSF12A TNFRSF1B TNFRSF4 TNFSF4 TOP1MT TP53I3 TPM4 TREML1 TRIM23 TRIM35 TRIM61 TRMO TRMT61A TRPM6 TRPV1 TRUB1 TSPAN2 TSPAN5 TSPAN9 TTC16 TTC21B TTLL6 TUBA8 TUBB1 TYSND1 UACA UBAP1L UNC119B UNC13B UNC5B URB2 USP18 USP28 UTP20 UTP25 UXS1 VIPR2 WASF3 WDR83 WHRN WNK2 WWTR1 XRRA1 ZBTB14 ZC3HAV1L ZCCHC7 ZCWPW1 ZDHHC23 ZFY ZGRF1 ZKSCAN2 ZMYND15 ZNF14 ZNF165 ZNF225 ZNF254 ZNF331 ZNF396 ZNF416 ZNF418 ZNF419 ZNF420 ZNF442 ZNF45 ZNF460 ZNF461 ZNF471 ZNF488 ZNF490 ZNF506 ZNF543 ZNF568 ZNF585B ZNF624 ZNF649 ZNF66 ZNF660 ZNF680 ZNF71 ZNF764 ZNF792 ZXDA

Column: 41392_2026_2963_MOESM1_ESM.docx-0-COPD
Genes (463): ABHD17C ACOT2 ACSL1 ACTN1 ACTR3 ADAMTS16 ADAMTS19 ADAMTS4 ADAMTS6 ADGRE1 ADGRG5 ADIRF AGFG1 AGTRAP AK7 ALDH1A3 ANKDD1B ANKRD13B ANKRD22 ANKRD23 ANO8 ANOS1 APOBEC3H AQP10 AQP9 ARHGEF19 ASIC4 ASPN ATP10A AVPI1 BAMBI BASP1 BATF3 BCL2A1 BCL7A BEND2 BEND5 BEX1 BFSP2 BHLHE22 BHLHE41 BIRC7 BMP6 BOLL BPIFB1 C16orf95 C1orf198 C1orf210 C20orf144 C5AR1 C6orf141 CA1 CASP4 CCL11 CCL18 CCL2 CCL27 CCL4L2 CCNJL CD19 CD55 CD79A CDIN1 CDK14 CDR2L CEBPB CERCAM CFB CFD CH25H CHN1 CHST7 CHURC1 CILP CILP2 CIMAP1C CKB CKMT1A CLC CLCA4 CLCF1 CLDN11 CLDN5 CLEC12A CLEC3B CLEC9A CNKSR2 CNN1 CNTNAP3B COL10A1 COL12A1 COL14A1 COL19A1 COL1A1 COL1A2 COL24A1 COL3A1 COL8A2 COL9A3 COMP COPZ2 CORIN CPXM1 CR2 CRABP2 CREB3L1 CRIP3 CRLF1 CROCC2 CSTA CTHRC1 CTXN1 CXCL1 CXCL14 CXCL3 CXCL5 CXCL8 CYP2B6 CYP2E1 DCLK2 DDTL DIO2 DIPK1B DNAAF1 DNAI4 DNAJC22 DPEP1 DTX3 E2F1 EEIG1 EFHC2 EFNA5 EGR1 EGR2 EGR3 EIF1AY ELAVL2 ENAM ENTPD1 EPHA3 EPHA4 EPHB2 ERC2 EVC2 F2RL3 FAM169A FAM221B FAM81B FBN2 FBXO10 FCER1A FCGR1A FCGR3A FGFR2 FHAD1 FJX1 FLNC FLT3 FNDC1 FNDC11 FOLH1 FOSL1 FOXC2 FOXL1 FRMD4A FYN FZD2 GALNT8 GASK1B GBP1 GBP2 GBP5 GGH GON7 GP6 GPAT2 GPR55 GREB1 GREM1 GRIA4 GSTA1 GSTCD GSTM1 GUCY1A1 GZMA HAPLN3 HARBI1 HASPIN HBQ1 HCAR2 HCAR3 HIF3A HILPDA HLA-DOB HPSE2 HRK HTR2A IFI27 IFNAR1 IFNGR2 IFNL1 IGF2R IGFBP4 IL11 IL1B IL31RA ILDR1 INHBA INSYN2A IQANK1 IRAG1 IRF1 IRX3 ISG15 ITGA1 ITM2A ITPRIPL1 JAKMIP2 KCNG1 KCNK12 KCNMA1 KCTD11 KHDC1 KIAA1217 KIF15 KIF17 KLF2 KLHL3 KLHL4 KLRC4 KRT1 KRT14 LAIR2 LAMP5 LARGE2 LAX1 LDB2 LDHD LDLRAD3 LEKR1 LGI4 LHCGR LIF LILRA5 LIMK1 LIPG LITAF LOXL2 LPIN2 LRCH4 LRP1 LY6G5C LYPD8 MAN1A2 MAP1A MAP1B MAP6D1 MARK1 MATN2 MCOLN2 MEFV MEGF9 MEST MEX3A MGAM MICAL2 MICU3 MINDY4 MLPH MMP15 MOXD1 MPIG6B MSC MT1G MT1X MXD1 MYEF2 NAMPT NANOS3 NEK6 NELL2 NIPBL NLGN2 NPIPB9 NPR2 NPTX2 NRSN2 NTM NUDT15 OLFML2B OLR1 OR2B6 OSBPL10 OVOL2 P2RY14 P4HA3 PACSIN1 PCDH11Y PCDH19 PCDHB1 PCDHGA6 PCP2 PDE4D PDGFD PDZD4 PFKFB3 PGBD5 PICALM PIP5KL1 PKHD1L1 PLA2G2A PLA2G2D PLAAT1 PLAU PLCD3 PLEKHA4 PLEKHG7 PLXDC1 PNOC POSTN PPARD PPFIA2 PPIC PPP2R2B PSAT1 PSD3 PTCRA PTGES3L PTGR1 PTGS2 PTP4A3 PTPRB RAB7B RAMP2 RBPMS2 RDH10 RGS16 RLN1 RMI2 ROR1 RPP25 RRAD RRM2 RSPH9 RUNX1 S1PR5 SAMD11 SAMD13 SAMSN1 SCARA3 SCFD2 SCGB3A1 SCGB3A2 SCNN1A SCNN1B SCUBE2 SCUBE3 SEMA4F SERPINA1 SERPINB2 SETBP1 SEZ6L2 SGCE SHC2 SIAE SLC12A2 SLC12A8 SLC1A7 SLC25A27 SLC2A6 SLC4A10 SLC5A4 SLC71A1 SLC9B1 SLK SLTM SMAD9 SNX7 SOCS3 SOD2 SOWAHA SOX15 SPARC SPHK1 SPNS3 SPOCD1 SSTR2 STEAP1B STKLD1 STRA6 STRIP2 STXBP2 SULT1E1 SV2A SYCP3 SYNDIG1 TAFA5 TBXA2R TCEAL2 TFAP2A TFF1 TFF3 TGFB3 THBS2 THEM5 THSD4 THY1 TKTL1 TLR4 TMCC2 TMCC3 TMEM132C TMEM158 TMEM200C TMEM201 TMEM237 TMEM250 TMEM59L TMEM61 TMIGD2 TMIGD3 TNFRSF13B TNNT2 TRABD2B TRIM36 TSPAN1 TSPAN11 TSPAN18 TSPAN5 TTLL12 TULP3 TWIST1 TXNDC5 UBQLNL UCHL1 UGT2B17 USHBP1 USP18 USP2 USP51 VDAC3 VDR VN1R1 VSNL1 WDFY4 WNT16 WNT5A WTAP ZBTB7C ZFHX2 ZFP28 ZG16B ZMAT4 ZNF20 ZNF280C ZNF281 ZNF287 ZNF469 ZNF57 ZNF670 ZNF772 ZNF883 ZNRF3

Column: 41392_2026_2963_MOESM1_ESM.docx-0-COPD_1
Genes (494): A1CF ABCA1 ABCA3 ABCG2 ACADS ACAT1 ACTA2 ACTB ACTN1 ADAM23 ADAMTS2 ADD2 ADGRG1 ADGRG3 ADH1C AGBL3 AKR1B10 AMPH AMZ1 ANK1 ANKRD16 ANKRD55 ANPEP AP3B2 APCDD1 APOL2 AQP3 ARHGAP33 ARK2C ASB6 ATP1B3 ATP6V1A B3GNT6 B4GALNT3 B4GALT2 BASP1 BCAR1 BEND6 BGN BHLHE41 BLK BMERB1 BMP7 BOC BST1 C14orf132 C1QA C1QB C1orf216 C2 C2CD4D C2orf81 C5AR1 CA7 CACNA2D2 CALML4 CARNS1 CAV1 CCDC141 CCDC163 CCDC80 CCN4 CCNA1 CCR4 CD109 CD200 CD209 CD248 CD28 CD70 CD72 CDCA5 CDX1 CEACAM6 CEACAM7 CELSR2 CFAP161 CFAP300 CLEC4D CLIP2 CLNK CNTFR COL13A1 COL17A1 COL18A1 COL4A2 COL5A1 COL5A2 CORO2A CORO2B CPA5 CPLANE2 CPT1B CRABP1 CRAT CSTB CTTNBP2 CXCL5 CXCR4 CXXC5 CYP1B1 CYP2C8 CYP4F22 CYTL1 DCBLD1 DDX3Y DDX60 DENND2A DENND2C DENND5A DLL1 DMBX1 DNAJC12 DNM1 DOK5 DPPA4 DTL EBF1 EEF1AKMT3 EEPD1 EGFL8 ELOVL4 EMID1 EML1 ENC1 ENPP5 EPN3 ERN2 ETV6 FAM110D FAM20C FASLG FBLN2 FCGR3B FCN1 FCRL2 FGFBP1 FKBP1B FNDC4 FOXA3 FOXC1 FPR1 FPR2 G0S2 GADD45A GARNL3 GFER GFPT2 GGT5 GJB3 GLRA3 GLRX GLYATL2 GNG7 GNG8 GNGT2 GNMT GOLM1 GOLT1A GP1BA GPR146 GPR150 GPR65 GPR68 GPX2 GRIK4 GZMH H1-2 H3C8 H4C11 HAS2 HAS3 HEPACAM2 HES4 HMOX1 HOOK1 HOXB7 HPGDS HPRT1 HR HSPA1B HTR3A ICAM1 ID1 IDO2 IFI44L IFITM1 IFITM10 IFITM2 IFNAR2 IFNGR2 IGFBP3 IGLL1 IGSF10 IGSF22 IHH IL18R1 IL18RAP IL1RN IL23R IL24 IL34 IRS2 ISG20 ISL2 ISM1 ITGA5 ITGB2 ITM2C JPH1 KCNIP2 KCNS3 KCTD14 KIAA0930 KIF19 KLRC1 KRT19 LAD1 LANCL3 LCP1 LGR4 LILRA6 LILRB2 LIMS1 LMCD1 LPL LRRC17 LRRC75A LRRC8E LRRN1 LY6G6F LYPD8 MAD2L2 MAGED1 MAL2 MAPK13 MAPK8IP2 MARCO MATK MCEMP1 MCF2L MEGF11 MEP1A MEP1B MEX3D MGLL MGST1 MKRN2OS MMP23B MMP28 MORN2 MOXD1 MPP7 MRC1 MRC2 MRPS28 MS4A1 MS4A12 MS4A7 MTFP1 MUC4 MXD1 MYH10 MYOM2 NAMPT NAPSA NEBL NECTIN4 NEFL NEU4 NFKB2 NFKBIA NIBAN2 NINJ1 NINL NIPAL4 NLRP3 NNMT NOG NPC1L1 NPL NR0B2 NR2F6 NR4A3 NSG1 NTSR1 NUP62CL NXPE1 NXPE2 NXPE4 OCRL P2RX4 PADI4 PAPPA PCDHGA10 PCSK6 PDCD1 PDE4C PDGFB PDLIM4 PDPN PEA15 PEG10 PELI3 PF4V1 PGF PGLYRP1 PHACTR3 PHF13 PHF19 PHF21A PHLDA1 PHLDA2 PHOSPHO1 PIM1 PITPNM3 PKD1L1 PKIG PLAU PLCE1 PLD3 PLIN2 PLOD2 PLPP3 PLPPR4 PLSCR1 PLSCR4 PNCK PODNL1 POLR1C POU2AF1 PPM1N PRKAA2 PROX1 PRPF40B PRRX2 PSCA PTGES PTGFRN PTRH2 PTX3 RAB23 RAB25 RAB27B RAB31 RAD51AP2 RADX RAI14 RAP2B RBBP8NL RCN3 REG3A REM2 RHOBTB1 RIMS2 RIPK2 RNF11 RORA RPS4Y1 RRAS2 RRP9 RTN4R RTN4RL2 RUFY1 RUFY4 S100A9 S100P S1PR1 SCN3A SCN8A SCNN1G SDC3 SDC4 SELL SERPINB5 SERPINE2 SERPINF1 SERPINH1 SFRP2 SFRP4 SGCA SHH SIGLEC10 SLA SLAIN1 SLAMF8 SLC25A23 SLC25A4 SLC25A42 SLC30A10 SLC38A4 SLC6A6 SLC7A7 SLC9B2 SLC9C1 SLCO2A1 SNX15 SNX24 SOWAHB SPARC SPATS2L SPSB1 SREBF1 SRPX SRSF12 ST8SIA6 STEAP1 STEAP4 STOX1 SUGCT SYNGAP1 SYNPO SYT13 TAF13 TAF4B TAGLN TAT TBC1D16 TBC1D8B TBX1 TBX21 TDO2 TEK THBS1 THNSL1 TIMP1 TLCD4 TLR2 TLR4 TMEM139 TMEM150B TMEM167A TMEM198 TMEM200A TMEM81 TMEM88 TMEM97 TNC TNF TNFAIP3 TNFAIP6 TNFRSF12A TNFRSF25 TNFSF11 TNFSF13B TNIP3 TOP2A TPBG TPPP3 TPST1 TRIM59 TRPC6 TSHZ2 TSKU TSPAN11 TSPO TTC39A TUBA4A TUBG2 TUSC1 TUSC3 UGCG UGT2A3 UNC45B UPK2 UPP1 URAD VAMP5 VCAM1 VPS8 VSIG2 VSIG8 WNK3 WNT10A WNT2B XCR1 ZCCHC18 ZMYND12 ZNF117 ZNF143 ZNF219 ZNF229 ZNF281 ZNF292 ZNF329 ZNF366 ZNF385A ZNF423 ZNF436 ZNF454 ZNF575 ZNF671 ZNF737 ZNF860

Column: 41392_2026_2963_MOESM1_ESM.docx-0-COPD_2
Genes (375): ACOXL ACRBP ACTB ACTN1 ACTR3 ADA ADAMTS1 ADCY2 ADRA2A AIRE AKAP5 AKR1C3 AMIGO1 AMOT AMPD1 ANKRD33B ANPEP APOBEC3A APOBEC3B AQP12B AQP8 AQP9 ARHGAP39 ARHGEF37 AVPR1A AXL B3GLCT BASP1 BDKRB2 BEND4 BHLHE41 C12orf42 C17orf107 C19orf44 C2orf72 C3orf18 C5AR1 C9orf40 CABP1 CABP5 CADM1 CALD1 CARD16 CCDC102A CCL19 CCL20 CCL4 CD177 CD300E CD40LG CDA CEACAM6 CEBPB CEP112 CHAC1 CKAP4 CLCA4 CLEC17A CLEC18A CLEC4C CLEC4D CLEC4E CLU CNTNAP3 COL6A2 COLGALT2 CSF1R CTHRC1 CTSL CTSV CXCL1 CXCL2 CXCL3 CXCR4 CYP4A11 DAB2IP DAO DBNDD1 DENND3 DHRS11 DSCAML1 DTHD1 DUSP6 EDN2 EMP1 EREG ESR1 F2R FABP2 FAM161A FAM53A FANCG FBLN7 FCGBP FCGR1A FCGR2A FCRL3 FGFBP1 FGFBP2 FLRT2 FNTB FOS FPR1 FPR2 FSCN1 FSD1 FSD2 FXYD7 GABRP GALNT15 GBP2 GCH1 GIPC2 GIPR GNG11 GOLGA8M GOLM1 GP1BA GPR153 GPR65 GPRIN1 GRAMD2A GSG1 GUCA2A H2AC17 H3-3A H3-3B HAPLN3 HBG2 HCAR2 HGD HNF4G HOXA1 HOXA13 HPGD ICAM4 ICOS IDO1 IER3 IFI27 IFITM1 IFITM2 IFNAR1 IFNGR2 IFNLR1 IGF2R IL18R1 IL1RAP IL1RN IL7R ISG15 ITGA1 ITGA10 ITGA11 ITGA2B ITGB1 ITGB2 ITGB3BP JAM3 JSRP1 KANTR KCNJ2 KCTD1 KIR2DL1 KIR2DL3 KIR3DL2 KLHDC8A KLHDC9 KLHL14 KLRB1 KREMEN2 KYNU LAMA1 LAMA5 LAMP5 LANCL3 LAYN LDLRAD2 LILRA6 LIN7A LITAF LPIN2 LRCH4 LRRC74B MACROD2 MAGEE1 MAP3K7CL MAPK14 MCM2 MDC1 MEFV MEGF9 MESP1 METTL9 MISP MMD MPP3 MPPED2 MRTFB MT1E MT1F MT1H MUC5AC MXD1 MYO3B MYPN N4BP3 NAMPT NAT2 NCF1 NCF2 NFIB NIPBL NLRP3 NOP10 NPB NPHP1 NPHS1 NRTN NT5C3A NTAN1 NXPE4 ODAPH OLFM2 OLFML2A ONECUT2 OPA1 OR11G2 OTC PAK6 PAX5 PBOV1 PDE4B PDE6A PDE8B PDGFRA PDGFRB PDLIM4 PHLDB2 PI16 PIK3R1 PLA2G1B PLAUR PLEKHG4B PLVAP POLR3B POLR3G PPP1R14A PPP1R14C PROC PRSS23 PRSS8 PRXL2B PTGER2 PTGS2 PTX3 PUS7 RAB11FIP3 RASD2 RASGRP3 RECQL4 REG1B RGS1 RGS10 RGS17 RGS18 RHD RIPOR2 RNF11 RNF149 RPH3AL RRAS2 S100A11 S100A12 S100A8 SAA2 SAMD11 SCGB1C2 SCNN1A SCUBE1 SDS SELENOP SELPLG SEPTIN4 SEPTIN5 SERPINF1 SERPINF2 SERPING1 SGSM1 SH2D2A SLC11A1 SLC13A4 SLC17A4 SLC1A1 SLC25A37 SLC25A4 SLC29A2 SLC40A1 SLC4A3 SLCO4C1 SLIT2 SMAD9 SMOX SMYD5 SNCA SNX32 SPAG4 SPARC SPR SPRED2 STAP1 STEAP1 SULT1C3 TCF7 TCL1A TDRP TEX11 TFF2 TGFB1I1 TGFB2 TGM4 THEMIS TICAM1 TIFAB TINAGL1 TLL2 TLR2 TLR4 TLR7 TLR8 TM4SF1 TMEM141 TMEM163 TMEM182 TMEM45A TMPRSS13 TNFAIP3 TNFAIP6 TNFRSF1A TNNC2 TNS4 TPBG TPSG1 TPST1 TRAT1 TREM1 TRIM2 TTC7B TXLNB UCP3 USP18 USP44 VCAN VDAC1 VDAC3 VMO1 VPREB3 WASF1 WASF3 WDR90 WSCD1 XCL1 ZFP69B ZHX3 ZMYND10 ZNF215 ZNF280B ZNF367 ZNF425 ZNF469 ZNF547 ZNF564 ZNF594 ZNF683 ZNF70

Column: 41392_2026_2963_MOESM1_ESM.docx-0-Shared_targets
Genes (469): ABCB1 ABLIM2 ACOT2 ACTB ACTN1 ACTR3 ACVRL1 ADM5 AFF3 AKAP6 AKR1B15 AKR1C2 AKR7A3 ALPI ANPEP AP1M2 APOC3 AQP9 ARHGAP28 ARHGAP39 ASAP3 ASB4 ASPM ATP5MK ATP5PO AURKA AXDND1 BARX2 BASP1 BBS5 BCAS1 BCL2L15 BHLHE41 BOK BOLA2B BOLA3 BSPRY BTBD3 BTNL3 C10orf105 C10orf143 C1QB C1orf21 C5AR1 C5orf34 C8orf89 CA1 CA12 CA4 CAB39 CAPN8 CAV2 CAVIN2 CCDC74A CCL2 CCN2 CCNB2 CCNI2 CD109 CD1B CD1E CD200 CD207 CD24 CD248 CDC42EP5 CDH23 CDKN1C CDX2 CEBPB CEBPE CELSR1 CHAC1 CHN1 CHRM3 CLCF1 CLCN4 CLDN23 CLEC4D CMBL CMTM4 CNN1 COL3A1 COL4A2 CORIN CPE CREB3L1 CREM CSMD2 CTHRC1 CTRL CTSE CXCL1 CXCL3 CXCL5 CXCR4 CXXC5 CXorf65 DBN1 DDAH1 DEFB131A DENND2A DENND3 DEPDC1 DLX4 DMKN DMTN DTX4 DUOX2 DYNLT5 EFNA3 EGFL7 EGR2 EGR3 ELMOD1 ELOVL4 ENHO EPB41L4B EPHB3 ERRFI1 ESRP2 F12 F2R FABP3 FAM111B FAM151A FAM20A FAXDC2 FBLN2 FBN2 FBXL13 FCER2 FCGR1A FCGR2A FCGR3B FGFR2 FMNL2 FOS FOSL1 FPR1 FPR2 FSCN3 FSIP2 FXYD1 FXYD3 GBP1 GBP2 GBP5 GFI1 GFPT2 GGT5 GLOD5 GNG12 GOLM1 GP1BA GP2 GPD1L GPR39 GPR65 GPRASP1 GPRC5A GPRIN2 GRIP1 GUCA2B H2AC6 H2BC11 H3-3A H3-3B H3C10 H4C11 HAPLN2 HAPLN3 HCAR2 HGD HIGD1A HLF HMOX1 HOXC11 HR IFI27 IFITM1 IFITM2 IFNAR1 IFNGR2 IFNLR1 IFT140 IGF2R IGFBP3 IGFBP4 IL17A IL18R1 IL1R2 IL1RAP IL1RN IL20RA IL22 IL2RA IL3RA INPP5J INSL3 IRAK3 ISG15 ITGA1 ITGA11 ITGA2B ITGB1 ITGB2 ITGB3 ITGB3BP ITLN2 ITM2C ITPKA JCAD KAZALD1 KCNH8 KCNK3 KCNMA1 KIAA1217 KLHL13 KLHL34 KLRF1 LAMC1 LAMP5 LCTL LEF1 LETM2 LHB LHFPL4 LHFPL6 LIF LILRA6 LILRB2 LITAF LNP1 LPIN2 LRCH4 LRRN1 LRRN3 LTC4S MAB21L4 MAMSTR MAP1A MAP2K6 MAPK14 MAPT MB MCAM MDGA1 MDK MEFV MEGF9 MEIS1 METTL9 MEX3D MOXD1 MS4A4A MSC MT1B MT1M MTCL1 MTMR2 MXD1 NAA60 NAMPT NCAM1 NCAPH NCF1 NCF2 NFIL3 NFKBIZ NHLH1 NIPBL NIPSNAP3B NKAIN2 NLN NLRP3 NMUR1 NOTCH4 NPTXR NPY1R NR1H4 NRG2 NRG4 NRGN NRXN2 NTN4 NTRK2 NUDT11 OBSCN OCIAD2 OLFML2B OPA1 OTUD7A P2RX5 P2RX6 PADI4 PARD6A PBLD PCDH12 PCDHGA5 PDE4B PDGFD PDGFRB PDLIM4 PEAR1 PF4 PFN2 PGLYRP1 PHOSPHO1 PI3 PIK3R1 PLAAT2 PLAU PLCD3 PLEKHA4 PLEKHH2 PLXDC1 PNMA3 POMK PPM1J PPP1R14A PRDM16 PRDM8 PRH1 PRKAR2B PSMC3IP PSPN PTGS2 PTK7 PTPRH PTPRR PTX3 PVALB RAB6B RAI14 RARRES1 RBP2 RETN RGS16 RGS9 RIPOR2 RNF11 RNF149 RPS6KA6 RRAS2 S100A11 S100A14 S100A16 S100A9 SAMD11 SBK1 SCAMP5 SCNN1A SEC14L5 SELENBP1 SELENOP SELL SELP SELPLG SERPINE2 SERPINF1 SGPP2 SH3YL1 SHD SIRPG SIRT4 SLC14A1 SLC16A11 SLC18A2 SLC1A7 SLC20A2 SLC25A34 SLC25A37 SLC25A4 SLC35G5 SLC38A5 SLC40A1 SLC9A2 SLCO4C1 SLITRK5 SLPI SMAD9 SMOX SPARC SPDEF SPESP1 SPINK5 SSUH2 ST6GALNAC1 ST8SIA1 STEAP1 STEAP2 STEAP4 STK31 STXBP1 SUCNR1 SULT1B1 SYNC SYNGAP1 SYNPO TACR2 TAGLN TAL1 TAL2 TBC1D19 TCEA3 TCTN1 TEF TGM1 THRA THSD1 THY1 TIMP1 TIMP3 TINAG TINCR TLR2 TLR4 TLR7 TLR8 TM4SF1 TMEM125 TMEM150C TMEM171 TMEM253 TMEM37 TMEM79 TNFAIP6 TNFRSF12A TNFRSF13C TNFRSF1A TNFSF9 TP53INP2 TPBG TPST1 TRAPPC3L TRIM15 TRIM36 TROAP TSKU TSPAN11 TSPAN3 TSPAN5 UGT2B15 USP18 VCL VDAC1 VDAC3 VSIG1 WASF1 WASF3 WBP1 WDHD1 WFDC2 WNK4 XCL2 ZBTB7C ZDHHC19 ZNF256 ZNF281 ZNF469 ZNF572 ZNF607 ZNF610 ZNF625 ZNF667 ZNF749 ZNF777 ZNF831

Column: 41392_2026_2963_MOESM1_ESM.docx-1-Target
Genes (93): ACTB ACTR3 ANPEP BASP1 C5AR1 CEBPB CHAC1 CLEC4D CXCL1 CXCR4 DENND3 F2R FCGR1A FCGR2A FCGR3B FOS FPR1 FPR2 GBP2 GOLM1 GP1BA GPR65 H3-3A HCAR2 IFI27 IFITM1 IFITM2 IFNAR1 IFNGR2 IFNLR1 IGF2R IL18R1 IL1RAP IL1RN ISG15 ITGA1 ITGA11 ITGA2B ITGB1 ITGB2 ITGB3BP LAMP5 LILRA6 LILRB2 LITAF LPIN2 LRCH4 MAPK14 MEFV MEGF9 METTL9 MXD1 NAMPT NIPBL NLRP3 OPA1 PADI4 PDE4B PDGFRB PGLYRP1 PHOSPHO1 PIK3R1 PTGS2 RIPOR2 RNF11 RNF149 RRAS2 S100A11 S100A9 SCNN1A SELENOP SELL SELPLG SLC25A37 SLC25A4 SLC40A1 SLCO4C1 SMAD9 SMOX SPARC STEAP4 TLR2 TLR4 TLR7 TLR8 TNFAIP6 TNFRSF1A TPST1 USP18 VDAC1 VDAC3 WASF1 WASF3

Column: 41392_2026_2963_MOESM1_ESM.docx-1-Targets
Genes (85): ACTB ACTR3 BASP1 C5AR1 CEBPB CLEC4D DENND3 F2R FCGR2A FCGR3B FOS FPR1 FPR2 GBP2 GOLM1 GP1BA H3-3A H3-3B HCAR2 IFI27 IFITM1 IFITM2 IFNAR1 IFNGR2 IFNLR1 IGF2R IL18R1 IL1RAP IL1RN ISG15 ITGA11 ITGA2B ITGB1 ITGB2 ITGB3BP LILRA6 LILRB2 LITAF LPIN2 LRCH4 MAPK14 MEFV MEGF9 METTL9 MXD1 NAMPT NCF1 NCF2 NIPBL NLRP3 OPA1 PADI4 PDE4B PDGFRB PHOSPHO1 PIK3R1 PTGS2 PTP4A2 RNF149 RRAS2 S100A11 S100A9 SCNN1A SELENOP SELL SELPLG SLC25A37 SLC25A4 SLC2A1 SLC40A1 SLCO4C1 SMAD9 SMOX SOD2 SPARC TLR2 TLR8 TNFAIP6 TNFRSF1A TPST1 USP18 VDAC1 VDAC3 WASF1 WASF3

Column: 41392_2026_2963_MOESM1_ESM.docx-2-Targets
Genes (96): ACTB ACTR3 ANPEP BASP1 C5AR1 CEBPB CHAC1 CLEC4D CXCL1 CXCR4 DENND3 F2R FCGR1A FCGR2A FCGR3B FOS FPR1 FPR2 GBP2 GOLM1 GP1BA GPR65 H3-3A H3-3B HCAR2 IFI27 IFITM1 IFITM2 IFNAR1 IFNGR2 IFNLR1 IGF2R IL18R1 IL1RAP IL1RN ISG15 ITGA1 ITGA11 ITGA2B ITGB1 ITGB2 ITGB3BP LAMP5 LILRA6 LILRB2 LITAF LPIN2 LRCH4 MAPK14 MEFV MEGF9 METTL9 MXD1 NAMPT NCF1 NCF2 NIPBL NLRP3 OPA1 PADI4 PDE4B PDGFRB PHOSPHO1 PIK3R1 PTGS2 PTP4A2 RNF11 RNF149 RRAS2 S100A11 S100A9 SCNN1A SELL SELPLG SLC25A37 SLC25A4 SLC2A1 SLC40A1 SLCO4C1 SMAD9 SMOX SOD2 SPARC STEAP4 TLR2 TLR4 TLR7 TLR8 TNFAIP6 TNFRSF1A TPST1 USP18 VDAC1 VDAC3 WASF1 WASF3
